Paper: PMC12775129
Source: Rummagene, which extracts columns of genes from supplementary tables. Genes are given as human symbols even where the study used another organism, and not in the table's order.

Column: 42003_2025_9278_MOESM2_ESM.pdf-1-Unnamed_9
Genes (27): ACTR8 BCL7B BRD9 CFDP1 CHD6 DMAP1 DPF2 DPF3 FILIP1L HDAC1 INO80E MEAF6 MRGBP MTA2 NFRKB PBRM1 PHF10 POLE3 RUVBL1 SMARCA2 SMARCA4 SMARCB1 SMARCD1 SMARCD3 SMARCE1 TFPT YEATS4
